Paper: PMC10130341
Source: Rummagene, which extracts columns of genes from supplementary tables. Genes are given as human symbols even where the study used another organism, and not in the table's order.

Column: mmc1.xls-Sheet0-2000-2022_QIAGEN_All_rights_reserved
Caption: Multimedia component 1Supplementary Table-1: List of TFs detected in the infarct areas of ischemic mice hearts
Genes (204): AHR ALX4 ALYREF APBB1 AR ARNT ARNT2 ATF4 ATF6 ATN1 BARX2 BRCA1 CALR CARM1 CCND1 CEBPB CNBP COPS5 CREB3L1 CREB3L2 CTNNB1 DNAJB6 E2F1 E4F1 EAF2 EGR1 EID1 ELK3 ELL2 ELOC EP300 EPAS1 EPC1 ERG ESR1 ESR2 ESRRA ESRRG FLI1 FOS FOXA2 FOXA3 FOXN2 FOXO3 GATA1 GATA4 GATA5 GATA6 GTF2I H2AX HAND2 HDAC4 HDAC5 HEY1 HEY2 HIF1A HLTF HMGA1 HMGN1 HNF1A HNF1B HNF4A HOXA10 HSF1 HSF2 HTT IRF4 IRX4 JUN JUNB KAT2B KDM5A KDM5B KEAP1 KLF11 KLF15 KLF17 KLF3 MAFB MAFF MDM4 MECP2 MED13 MED30 MEF2A MEF2B MEF2C MEF2D MRTFA MRTFB MTA2 MTPN MXD1 MYB MYC MYCN MYOCD MYOD1 NFATC4 NFE2L1 NFE2L2 NFKB1 NFKBIA NFYC NOSTRIN NOTCH1 NR0B2 NR1D2 NR1H4 NR1I2 NR1I3 NR2C2 NR3C1 NR3C2 NR4A1 NR6A1 NRF1 NRIP1 NSD1 ONECUT1 PAX3 PAX5 PDLIM1 PDX1 PGR PHF12 PIAS3 PITX2 PML POU2AF1 POU2F1 PPARA PPARD PPARG PPARGC1A PPARGC1B RARB RB1 RFX2 RFXANK RRP1B RUNX2 RXRA RXRG SATB1 SETBP1 SF1 SIM1 SIRT1 SMAD3 SMAD4 SMARCA2 SMARCA4 SMARCB1 SMYD1 SNAI1 SOX11 SOX15 SOX4 SOX6 SP1 SP110 SP2 SP3 SP4 SPDEF SPZ1 SREBF1 SRF SRSF2 SSRP1 STAT3 STAT4 TAF4B TBP TBX5 TCF4 TCF7L2 TCOF1 TEAD1 TEAD3 TEAD4 TFAM TFAP2A TFAP2C TFEB THRA THRB TP53 TP73 TRIM24 TSG101 TWIST1 VHL WT1 XBP1 YAP1 YY1 ZBTB48 ZFHX3 ZNF143 ZNF148 ZNF202 ZNF496

Column: mmc2.xls-Sheet0-2000-2022_QIAGEN_All_rights_reserved
Caption: Multimedia component 2Supplementary Table-2: List of TF detected in the peri-infarct areas of ischemic mice hearts
Genes (161): ALYREF APBB1 ARID5B ARNT ARNT2 ATF4 ATN1 BRD7 CEBPB CNBP CTBP2 CTNNB1 DDIT3 DNAJB6 E2F1 EBF1 EID1 EP300 EPAS1 ERG ESRRA ETV4 FLI1 FOS FOXA2 FOXC2 FOXH1 FOXN2 FOXO1 FOXO3 FOXO4 GATA1 GATA4 GATA5 GLIS2 GTF2F2 HAND2 HDAC5 HEY1 HEY2 HIF1A HLTF HMGA1 HMGN1 HNF1A HNF1B HNF4A HOXA10 HOXA3 HOXA4 HSF1 HSF2 HTT KAT5 KDM5A KEAP1 KLF11 KLF13 KLF15 KLF17 KLF3 KLF4 KLF7 LMX1A LMX1B LPXN LRRFIP1 MAFF MAFG MAFK MBD1 MDM4 MED30 MEF2B MEF2C MEF2D MRTFA MRTFB MTPN MYB MYC MYCN MYF6 MYOCD MYOD1 MYOG NFATC3 NFE2 NFE2L2 NFIX NFKBIA NOTCH1 NRF1 NRIP1 ONECUT1 PAX5 PDLIM1 PITX2 PML PPARGC1A PPARGC1B PPP1R13L PURB RB1 REL RRP1B RUNX1 SATB1 SERTAD1 SETBP1 SF1 SIM1 SIRT1 SKIL SMAD3 SMARCA4 SMARCB1 SMYD1 SNAI1 SOX4 SP1 SP100 SP3 SP4 SPDEF SPZ1 SREBF1 SRF STAT3 STAT4 STAT5B STAT6 TBP TBX5 TCF4 TCOF1 TEAD1 TEAD3 TFAM TFAP2A TGFB1I1 TP53 TP73 TRIM24 VAV2 VDR VEZF1 VHL WT1 XBP1 YAP1 YY1 ZBTB48 ZFHX3 ZFPM2 ZHX2 ZNF148 ZNF202 ZNF496 ZNF76 ZSCAN21
